Paper: PMC5491269
Gene lists read by software from the paper's tables and supplementary files (Rummagene). Names were converted to human gene symbols, whatever the organism studied; row order is not kept.

Column: pone.0180751.s003.csv--DESeq2_Analysis_dermal_fibroblasts_on_random_vs_aligned_culture_condition
Caption: package (Ver. 2.38.0) in Bioconductor. Analysis results of all genes can be found in (**S2 Table**)  Differentially expressed genes from human fibroblast culture.(CSV)  Click here for additional data file
Genes (73): AKR1C1, ANGPTL4, ANKRD1, APOE, ARHGDIB, B4GALNT1, C3orf80, CEMIP, CPEB1, CYP26B1, DAB1, DDIT4, DIO2, DYNC1I1, EGR2, FABP3, FOLR3, GABBR2, GAL, GPX3, GXYLT1, HSD17B14, HTR2B, HTRA3, HYPK, IFIT1, IFIT2, ITGB3, KANK4, KCND3, KCNK6, KRTAP1-5, KRTAP2-3, LCP1, MLLT11, MMP1, MMP10, MMP24, MYRIP, NCF2, NIBAN1, NRK, OLR1, P4HA3, PANX2, PAPPA2, PCDH1, PIR, POPDC3, PTPRN, PTX3, RAMP1, RASD2, REC8, RIPOR3, SEC31B, SEMA6D, SLC38A11, SLC6A15, SLC7A11, SLITRK1, SORCS2, SPON2, SPP1, SULT1B1, TACR1, TIMP4, TMOD1, TMTC2, TRIM47, TRPC6, UBA7, YJEFN3

Column: pone.0180751.s003.csv--Unnamed_7
Genes (75): AKR1C1, ANGPTL4, ANKRD1, APOE, ARHGDIB, B4GALNT1, C3orf80, CEMIP, CPEB1, CYP26B1, DAB1, DDIT4, DIO2, DYNC1I1, EGR2, FABP3, FOLR3, GABBR2, GAL, GPX3, GXYLT1, HSD17B14, HTR2B, HTRA3, HYPK, IFIT1, IFIT2, ITGB3, KANK4, KCND3, KCNK6, KLHL23, KRTAP1-5, KRTAP2-3, LCP1, MLLT11, MMP1, MMP10, MMP24, MT-ND6, MYRIP, NCF2, NIBAN1, NRK, OLR1, P4HA3, PANX2, PAPPA2, PCDH1, PIR, POPDC3, PTPRN, PTX3, RAMP1, RASD2, REC8, RIPOR3, SEC31B, SEMA6D, SLC38A11, SLC6A15, SLC7A11, SLITRK1, SORCS2, SPON2, SPP1, SULT1B1, TACR1, TIMP4, TMOD1, TMTC2, TRIM47, TRPC6, UBA7, YJEFN3

Column: pone.0180751.s001.docx-1-Symbol
Caption: of 53.8 years. For a summary table of patient demographics, see (Table A of **S1 File**)  Supporting information.Compiled supplementary figures and tables.(DOCX)  Click here for additional data file
Genes (19): ANGPTL4, ARHGDIB, DIO2, GPX3, GXYLT1, IFIT1, IFIT2, KANK4, KRTAP1-5, LCP1, NIBAN1, RAMP1, RASD2, SLC6A15, SORCS2, SPON2, TIMP4, TRIM47, UBA7
